Source: Rummagene, which extracts columns of genes from supplementary tables. Genes are given as human symbols even where the study used another organism, and not in the table's order.

Genes (29): AIF1, ALDH1L1, ATG12, ATG5, BAG3, BECN1, CD34, CD3E, CD40LG, CD44, CD86, CTLA4, CTSD, FN1, GFAP, MAP2, MBP, MSR1, OLIG2, PECAM1, PLA2G6, PTPRC, SPP1, SYP, TFEB, TMEM119, ULK1, VIM, VPS35
Column: 41598_2024_Article_68017.nxml-Table_1-Protein_symbol

Paper: PMC11289480
